Source: Rummagene, which extracts columns of genes from supplementary tables. Genes are given as human symbols even where the study used another organism, and not in the table's order.

Genes (72): ADCY3 RBM6 ITIH1 MMEL1 DGKQ DNAJC27 GNL3 CTSW DCP1A FAM53A SUOX DEF6 LEMD2 PRSS16 PPP2R3C JAZF1 INPP5B RPS26 ARAP1 LMX1B DRC5 FCRL3 LTBR TMEM91 RNASET2 BAK1 NUDT3 UBL7 ARHGDIB IRF5 TCAP STAC2 KAT8 KMT5A ZKSCAN3 LVRN PTCH1 UTP11 TPCN2 LTBP1 KRI1 IL2RA ANXA3 GDAP2 CD40 RNASEH2C RPL10A PARP10 ERBB2 CCR6 BLTP3A CEP250 COG6 CENPO ERP29 TRIOBP PNMT BTN2A2 SYNGR1 MANEAL ABT1 TNFRSF14 WNT3 RPP25 LRRK2 PLCL1 EIF6 DNMT3B TSKU SLC44A2 STARD3 ITIH4
Column: 41467_2024_45652_MOESM6_ESM.xlsx-Supplementary_Data_3-Supplementary_Data_3_Colocalized_genes_and_related_functions_of_GWAS_traits

Genes (1122): BNIP3 C6orf62 SCGB2B2 NPRL3 ALOX5 SUSD2 PRPH2 OSBPL3 TRPV4 ADGRL4 EEF1AKMT3 BCL10 NAPB RFWD3 FLG RNGTT UBE3B IRF6 PTTG1IP STEAP2 PPIE SIGLEC11 CCDC24 AK4 AASDH SYNE3 ATG2B XPO6 SMDT1 PTPN21 MTG1 HRNR HSCB CHRNE FDXR POFUT3 COX7A2L TMX3 EXT2 CAPN1 AP2A1 TMT1A TOMM22 NGEF DMAP1 DCAF12 SLC24A4 REEP1 NAA38 HYAL3 RAB3C JMJD7 ANKRD65 RBM17 POLE4 PASK RNF167 ACTN3 SKIC8 GSAP ADARB2 CHMP2B MTRR TSGA10 DDX11 ASCC1 ZMPSTE24 C5orf63 C1orf198 CST3 RSU1 SLC2A9 STX5 SIDT2 IMPDH1 GNA15 SCG5 OPN4 SUN1 ERAP2 CYP4V2 SYNGR1 POLR2D BTN3A2 TCF25 PPT1 CTSK NNT STOM B9D1 CPNE8 TXNL4A PCMTD1 DGKQ FRRS1L RAB38 SBSN TRIM13 CENPQ ZNF117 THNSL2 SPATA20 ZNF738 ARVCF ATRAID SNX32 TELO2 CRHBP EEF1AKMT2 ACAP2 APOBEC3G TMEM116 EPDR1 TM6SF1 VASH1 LAMB3 TNFAIP8 KHDRBS2 GSDME SRSF8 FAM120B TRAPPC10 TIMM10 UCHL1 SENP7 FLCN SSC4D AS3MT FKBP7 ITGB2 SCARB2 PSMG2 GOLGA8R KIF16B POGLUT1 SHMT1 FAM53A MAPK8IP2 CCDC7 CRABP2 RHOF CYBC1 TES YPEL3 PER2 LY75 PCGF3 CASQ1 SLU7 PCYOX1 FBLL1 GIGYF2 VAT1 CCDC32 CHMP1A EIF2A KLC2 TMEM176B KBTBD12 NRBP2 GRAMD1A LGR4 CTC1 CPM CSTB FAM227A MIA3 CHRNA5 SEMA3A STARD3 INPP4A GPR157 TACSTD2 ACSM1 ZNF395 PAM TLCD3A ETFA PRR4 CHRD TRIM66 RMND1 DHRS4 OSBP2 GALNT3 ACOT4 C19orf18 TRIM5 DOCK9 PARP1 GOLGA6L4 STOML1 TTLL13 ARHGEF10 PREX1 NDE1 ADCY3 CERS2 NCAPD2 ARLN TNFRSF10A NPIPA1 ETS2 SPSB2 TOMM7 TK2 CHPT1 DKK2 MPZL2 MASTL GAA C11orf58 SULT1A1 IL10RB ELP5 HACL1 RIT1 FAM3B EIF2AK1 CD320 SUSD4 PABPC4 PDCD6 LRRFIP1 FYCO1 ADAM10 MLEC RPL37A TNFSF15 PFKP DCAF4 SLC25A51 AKR1C1 SFXN2 ITGB3BP TACC3 PDLIM4 HEATR3 SPATA6 KDM6B PIK3CD PIBF1 PPP1R14B MCFD2 VOPP1 SLC39A13 IFT122 ARSG GLIPR1L2 NINJ2 MRS2 TOGARAM2 DOP1A RWDD2B OR7D2 IKBKE TOR3A ACTMAP GTPBP10 POP5 MRPL42 CMKLR1 STRN4 PLD6 C1orf216 MAP3K7CL GLDN EXOG SDK1 DUOX1 SLC26A11 RBM44 TP53I13 PPP2R3C PGAM1 ITGB3 SMIM26 MRPL18 ZNF211 LAMC2 RP9 ABLIM1 CD38 MAPRE1 METTL22 PSD4 ERV3-1 GATD1 AP2M1 RBM15B QRFPR RPL28 XAB2 TNKS2 PANK1 IL16 AMH CARS2 PAAF1 MS4A14 ANPEP STK32A CD276 RNASET2 WASHC2C SERPINB9 RRN3 ZNRF3 RAB1B OCIAD1 SLC35E2B SETD4 FGF14 KCNA1 ZNF429 EMP2 ARNT HNRNPF TTC21A B3GALNT1 MAP3K10 NDNF GGCT CRIPT TMEM108 RAB29 RTP3 COX11 DUOXA1 DTD2 TOMM34 PNMA8A CFH IFNAR1 TTC32 SLC25A39 HYI MED28 CNEP1R1 SKA1 PIP4K2B OCA2 PTGER2 SCRN1 ARL6IP5 ZNF638 ARMC9 GNL3 DIP2A UBE2D3 CCDC80 RRP7A ZFP69B RMI2 ACP3 DDX18 CSDC2 CNGA1 PEX6 SSPN CBLB THOC1 ARHGAP31 TMCC3 LNPK TAF1B ST8SIA1 NBR1 FAM241A TBC1D2 MAP2K5 GSDMA MGMT MCOLN3 IMMT MPZL3 ZNF132 GIMAP2 RAET1G FGFBP2 WARS2 CDA DLX4 NEIL2 H6PD ADTRP JAML SPATA22 KMT2E IL2RA TTLL5 XRRA1 STIMATE ZNF589 VWA5A PHETA1 CRHR2 SLC1A7 PRDX3 PNLDC1 BAK1 TRMT61A BRD10 MXRA7 DYNC2I1 TXNDC15 SGCB PHKG1 NLN BAIAP2L1 MANBA AXL KCNK1 RPL14 TBC1D1 PDLIM5 POLR1A ZFAND2A NAAA ZNF138 FDFT1 MTR RABGEF1 FAM3C USP6NL ITIH5 YKT6 DEFB1 CASP9 ITPK1 SLC7A5 GPX4 IGHMBP2 TMTC1 GOLGA8Q BCL9L NELFA STYXL1 CCDC66 POLR3H PSMB1 MZT2A CCDC38 NDST1 ADCY4 SNAI3 IGF2R WDR1 RIN2 SH3BP4 CTSW XPOT EFCAB13 DMKN MRPL21 ADAP1 ME3 SEH1L CAPS2 ZNF404 PGAP3 RAET1E PPM1N TRMT61B NEURL4 NMB DRC8 RCVRN SLC68A1 SEMA6D FGL2 CASD1 UCP2 DHFR2 SLC39A10 PI4K2B STARD7 RGS11 C1RL DKK3 ROPN1L NLRP1 PHYKPL EPM2A SLC26A1 NQO2 CYB5D2 UBXN11 SWAP70 FBXO38 GOLGA3 FAM43A NTAN1 SLC66A2 LIN7C SLC41A3 UVSSA RSAD1 CFDP1 CABIN1 LSS STIM1 NAPRT SF3B2 APPL2 UNC45B GIMAP6 FYN DPY19L1 TMEM120A MLC1 TASOR MUC7 PAX8 GINM1 CD33 ZNF236 NLRC4 LRRK2 C9orf72 DHRS7 SIX3 RARS2 IQGAP1 SMYD4 WDR36 EBPL GDPD1 RYK GLOD4 ATP6V1D PRSS23 SUMF2 ITGA6 SNAPC5 NELFCD AP3S2 AMTN KYAT3 CFAP44 RPL12 SEC23B ALK ZSCAN23 CNOT6L SYNJ2 DDO ARHGAP1 SYNM MYOM2 NUTM2G SRGN CC2D2A ENPP4 GDAP2 CCDC74A PWP2 PABPC1L NAP1L4 CFAP263 KDM2B WDR81 PYGB DLG5 IMPA2 MAPKAPK5 GNAO1 POMZP3 SLC2A8 UROS XRCC3 FAM234A SEC14L2 NUPR2 ANKLE2 AP3D1 PALM CACNG8 ENPP5 ZNF713 IFI16 CLN8 DNAAF5 ASAP1 STK39 U2AF1L4 RGCC LIAT1 TSLP DZIP1 C1QBP CD244 KIF24 SNTG2 MLPH CCDC9B PANX1 UBXN8 SIGLEC16 ZNF492 NCOA3 GCAT PARP8 GATB FHAD1 LSP1 HIBCH KIF19 ARV1 POU2F3 ZBTB38 HDLBP SLC8B1 MCF2L CAPZB ARAP1 AGTRAP SLC2A5 MYO5B TTC23 SLFN5 ZNF793 METTL27 PAFAH1B2 GGNBP2 GAL3ST1 STARD10 HDHD5 LIPC CSN1S1 NT5C2 ANXA4 TMEM9B PTCD3 TSPAN9 SMARCAL1 NPM2 XRCC2 MTUS1 FASTKD1 CCDC40 COL5A2 TRPM7 ALOX5AP MFSD6 RAD54L2 PIDD1 FAM20A USF1 ARHGEF37 DPYSL3 TRAF1 RNF169 HEMK1 MLH1 RABGAP1L RNF150 CASP7 MGP TPO RNASE2 SERPINF1 SLC12A5 YBEY SYMPK BPI STK38L NACAD MRPL51 GSDMD NEURL1 LGALS9 ATP23 NUDT14 CAP1 TMEM80 GJA1 GRAMD4 SLC44A2 BLTP3A UROD MORF4L1 CYP4A11 RPS3A RFFL SULT2B1 SPG21 DAB2 CAPN2 STK33 DRC11 KLC1 BANF1 ANKRD36B BTBD10 DTD1 CYP4X1 RPL10A GAS2L3 ENTPD5 DNMT3B ZNF680 A1BG DHRS1 MMEL1 TBCD DRAM1 BORCS7 RNF212 COG4 ABHD4 ADSS1 FARS2 TRPM3 DDIAS MLKL MND1 CLDN4 HEBP1 CRCP MOB3C TREX1 HYAL1 SLC22A5 CSAD ABCA7 ZNF749 ALPL AK9 CASP8 GCK DAP CYFIP1 UTS2 SNX29 NPIPA3 PLXNA1 ZFAT CLEC4E COQ5 MADCAM1 DARS1 GLIPR1 SGTB TDP2 RHNO1 FGFR1 RNASE3 SLC16A7 FIGNL1 EID2 GRIK2 SNAP29 GNMT TMEM50B ERAP1 COLQ MICAL1 BRD7 AMZ2 EMC1 KDM1B PPCDC RAB11FIP2 EPYC ARL3 AURKC CHI3L1 TMEM176A TVP23B RRM1 ZP3 LGI2 TUSC1 ZNF273 ATF6 TMEM87B MS4A4A TLR6 SNX31 MUTYH GFM1 SPINT2 PYGM ZNF107 BMP2K PKNOX1 CCT8 SELENOO TMOD3 DAW1 SPATC1L CYB5D1 DPYSL2 ARMC2 IST1 CDC50A LRRC23 GLB1 SFMBT2 PSMF1 IDH3B MON1B SPINK5 DIS3L RIOK3 ATN1 SPP1 MS4A7 SLC13A3 HOXB4 PRORP LXN CPNE2 WTAP ATG4B METTL2B PIGN STK32C SRP19 HIBADH MUC12 SERINC2 NDUFA12 RBBP9 PGM2L1 CPSF1 HMBS ETV4 ITIH4 BMPR1A SLC2A13 EI24 KCNK10 PGD PROK1 CD59 SLC25A3 ZNF483 MMP23B UPK3B DNAI3 NAPG CD40 MC1R BET1L PPP2R5E ZNF736 FAH CHLSN ACOT1 TBC1D4 TMEM140 SIRAL2 F10 PPARGC1B PNMT LSG1 DNAH7 ODF2L STRA6 SOX8 SCP2 STAU1 RNF166 CCDC146 TYROBP NUDT2 CLEC10A GPR161 ZCCHC17 NUDT19 PTGR2 PKD1L2 TOP3A ALKBH5 NPIPA5 ALG10B CDC42EP5 ADSS2 FAM184A NUP160 CYP3A5 ADAD2 RCHY1 TMEM150A TMEM45A GLTP ZNF391 VPS11 ALDH1L2 PPP6C ARHGAP9 PRKAR1B THSD7B PAQR8 ZNF25 SGCG CBR3 BCL2L10 ATP13A4 RNF114 HEXA MARCO DTX4 MROH6 NEMP1 RASSF1 FCGR2A SLC47A1 CBY1 SPPL2A PTPN11 ESYT2 NDUFB10 GALNT16 CCDC13 ZNF142 SLC46A2 TIGD5 TGDS NLRP14 SPATA12 CEP192 NUP205 PCM1 MATN3 EIF2S1 ASB13 SMIM1 NOD1 ERCC2 NDRG1 DMXL2 WFDC3 NCAM2 PLEKHJ1 HHIPL2 CYP2D6 ATOX1 PPP1R7 ERGIC2 ZFP30 MAST2 PGM2 ARPC5 EIF3K PPHLN1 ANAPC4 IQCE GOLGB1 ACCS GAPVD1 SCAPER CHKB ABRACL LGALS4 LY6D TMEM273 TNFRSF14 STEAP4 NEK3 UBASH3A ZNF436 PNMA2 ANKRD6 AKR1C2 PPTC7 FKRP ARPC5L TULP1 TULP4 GUK1 LDHD TPCN2 DNTTIP1 SNX19 ARSA FAHD2B RPSA ULK4 LMOD3 PCSK2 CTSH COPS8 SASS6 RSRC1 LDB3 GLYATL2 ZNF264 AGT SYNDIG1L YWHAB RPH3AL FMO3 BST2 PSEN1 CCDC18 ACTR8 GDI2 RIBC2 TMEM245 GPER1 CPZ ZBED11 RITA1 UGDH ASB1 C15orf40 LSMEM1 RALGPS2 SLC1A5 MYDGF SLC12A7 NIPAL1 EMB CDC25A TIMM21 TRDMT1 TDG RPL9 CD300C SCN3B GHR VAT1L MRPL23 INPPL1 SERPINB6 CACUL1 CYB5R3 PINLYP CHEK2 GUF1 SMPD2 CLEC9A ARHGEF19 HES6 CALHM6 GRB14 RAB6A CHRNB4 METTL15 DYM ERBB2 EMX2 SLC38A6 ZNF215 ARL9 ZNF772 GATC HSD17B11 PDXDC1 PXN DEGS1 WDR48 FN3KRP AAK1 CFAP251 MRPL35 CRTC1 PRPSAP2 CXCR4 LRRC27 GLRX5 C4orf33 MASP1 CPN2 MRPL17 PPP2R2D GGH MAFF ACRBP NRBP1 ERCC1 PARP11 SYCE1L ZWINT HSF2 MTRF1L RAMP3 POR ZSCAN31 REEP5 IQCB1 BICD1 RAPGEF6 CLCA2 P2RX4 GGT5 CCL26 NUP54 GXYLT2 PLCG1 PCNT ANKRD45 NDUFA10 GNPAT CELSR2 LRP11 LPIN3 HOXD13 LACTB QPCT ABHD18 SKOR1 CRLF1 TGOLN2 ZMYND12 CWF19L1 PARVG GSKIP GNPDA2 CNN2 AMMECR1L MYO9A DDX60L AGFG1 HTATIP2 IL20RB BTN2A1 ISLR CPVL
Column: 41467_2024_45652_MOESM8_ESM.xlsx-Supplementary_Data_5-Supplementary_Data_5_Significant_eQTac_results_with_FDR_0_05

Paper: PMC10869817
